Source: Rummagene, which extracts columns of genes from supplementary tables. Genes are given as human symbols even where the study used another organism, and not in the table's order.

Genes (1887): WDR59, PALMD, KANSL1L, NABP2, TMEM70, SPEF2, PPP2R1B, BMERB1, SMIM45, GALNT15, MID1, NDE1, TEP1, GABRD, CFAP54, MKNK2, HACD4, RNPC3, PTGES2, GLS2, UBXN2A, HSD11B1L, KDELR3, COX6C, CEP128, PPP1R3B, GPATCH2L, LRRN3, CHCHD1, SLC13A3, ANKZF1, LRBA, NAA38, FAM227B, CYYR1, CEP192, GAP43, PPME1, GINM1, SST, SMC5, PHC3, MGST1, PPA2, RCOR1, GLIPR1, TRAPPC2B, PRELP, XRN1, MTX1, GPAT3, ITPR3, MAP1LC3A, FAM114A2, TRAK1, ATP5ME, SHD, NUP98, HSPB3, TMEM245, ZNF765, INSYN2A, ACAD8, BRIP1, CKS1B, TGFBR3, NEK1, NDUFS4, PSRC1, HINT2, SDC2, SPATA31G1, OSBPL11, MMAA, NCAPD2, DPF3, LAMC1, NPHP1, MAGI2, STAT3, TRMT13, CALCOCO2, PPEF1, AKR1C3, GALNT11, SHTN1, MYO6, TEX15, MGA, NPY, SKP2, CDK6, LRRC34, CAPN7, USP30, SMIM18, CFAP251, CSPG5, OMG, MANBAL, VIRMA, TTC23, PCF11, PDS5A, CDH20, LYSMD4, FDPS, PLSCR1, PIGB, ZNF726, ZNF780B, WWTR1, SLC1A6, BCKDHB, TRDMT1, OSMR, ATL3, TGM2, FAT4, AKAP1, ZNF292, TTN, KRT5, ABLIM1, PAFAH2, MED28, MRPL55, NCBP1, ISLR2, ZBTB37, ITGB8, ARFIP2, AMPD3, RCBTB1, RAB27A, SLC24A1, PALLD, SBF2, GALE, ZNF649, RIMKLA, SLC25A11, TMEM208, PBRM1, CFAP70, RALGPS2, NCOA2, FYRD1, BASP1, FHL2, NDUFA2, ITGA6, ZNF226, EPAS1, RTTN, SLC4A1AP, PSMC4, TSPAN33, USP53, ERLIN1, ARHGAP19, GPRIN3, ZFYVE1, AGO1, APRT, SMYD4, HDAC1, TAF3, OTUD4, KLHL36, TRPC3, SSR1, ELOVL7, CRYBG3, ZNF385D, THTPA, PTPN12, SASH1, CUBN, PLSCR4, ATP6V0B, EMP2, TERF1, HELZ, MIPOL1, TBX3, TMEM240, ZBTB5, HMGCR, BTN3A3, ASS1, PAXIP1, UBE2T, ELP5, PPFIBP2, SPTBN5, UGGT1, PRKAB1, RNF187, ASPA, ZNF519, WDR74, ATP5MK, ARHGAP42, NDUFS5, BLTP3A, SFPQ, MEAK7, RXRA, NDUFB3, TRUB2, ATP23, NAXE, ZNF669, HTRA2, TUT7, RXFP1, RITA1, USF3, LRRIQ1, SVOP, THADA, TNIK, GXYLT1, POGLUT3, OCIAD2, ZMYM1, LEPR, MRPL36, RCL1, NRP2, ELOA, RRAGA, AIMP2, SIN3A, USP38, PERP, TMEM218, ABCC12, SSH2, PCBD2, DYNLL1, SLFN5, PTS, CPNE9, DMTF1, PPP1CA, RIC8A, NDNF, SP1, ZNF585B, ELK4, LYRM4, REXO4, SEC63, ATOH7, UQCRC1, TUBB3, PRRC1, N4BP2, ATG101, AP2M1, KLB, SLC22A3, DSC2, ZNF516, FSD2, ADGRL4, DENND4C, AGO4, TCHP, SCN9A, SLC16A9, PAN3, ZDHHC22, CALML4, FBXO7, CPLANE1, KLF15, BID, RBM33, BTBD8, MIMS2, ANAPC7, PPP4R1, FAM131B, IRAK3, SLC49A4, REL, CCDC50, KDM3B, PGK1, ADD1, NDUFB2, STK3, ACTR1A, SMAD1, ABRAXAS1, ICMT, SLC71A2, BRCA1, MED13, ALDH3A2, HMGN1, FNBP1L, LHFPL2, CTH, NSD2, TIMP2, SYP, QSOX2, C15orf61, MMS22L, ZNF561, SNAP29, SPRY1, WWP2, DNAH2, ZFP62, ITGA10, CCDC14, SPEF1, LRIG2, C19orf53, BCDIN3D, GATAD1, PVALB, SGCB, GOLGA4, ADRM1, S100PBP, FERMT1, ACTL6B, USP24, CEP135, VSNL1, MCAT, SCARA5, MCHR1, SYNDIG1, ZC3H18, THSD4, KIAA1958, EWSR1, HAUS3, CHSY1, CHMP3, TSC1, PIN1, STK4, POU2F1, APOLD1, TUSC2, CEMIP2, KCNJ13, INSR, TRIM25, ACOT4, AFF1, ENGASE, GRAMD1C, TMEM205, SPTSSA, PEX6, TTC7A, ENKUR, NPL, TSTD2, STOML2, PARP11, DICER1, ANKRD13A, SMIM43, C18orf21, DPYSL3, LRAT, WWC2, DNALI1, CLEC2L, ALAS1, ZSCAN30, BZW2, ZBTB39, TXLNG, PARP16, SMAD4, SH3YL1, BCL2, EID2B, MTBP, WNT7A, MAP7, ATP9B, RPS6KA5, PKD1L1, UBE3D, LIG3, OBSCN, ATAD2, PABPC5, RIC1, CRYBG1, ZNF704, ARF4, ZFHX3, COBLL1, GXYLT2, ZNF48, RUVBL2, ATL1, JUP, IL34, HSDL2, GJA1, RFX3, FAM161A, NUDT22, SLC44A3, SPG11, SHPRH, SCAF11, ZNF701, PARD6G, ALDH6A1, PRSS35, FNDC4, GABPB2, MYBPC1, CIITA, SERTAD2, SLC35F5, CYP26A1, COX5B, OPHN1, STARD8, DOCK4, WRN, POLI, CCNDBP1, IPO8, CCDC175, MXD1, ARNT, SOAT1, CLIC5, EOGT, OFD1, DRAM1, SCO2, GATC, HPS4, HYDIN, MAP3K21, GNG12, MRPS23, ZNF607, STYX, ASB4, LATS1, RBM48, CYBRD1, NDUFB1, HAT1, SLC30A10, MSN, DIAPH2, FAM20A, CYC1, MRPS6, LCOR, SEC24A, CCDC15, DTWD1, LRMDA, HMBOX1, KLF3, ABHD14B, C2CD2, CDK5RAP3, JAG1, ERBIN, GPT2, ADCY3, ACTR1B, GOLGB1, CDK19, ZBTB43, MYCT1, ENC1, NEB, AHCYL1, MLF2, KLF7, XKR7, PPP1R3D, PIR, MOB3B, UBE2H, CHST11, VIM, ZNF207, COG5, RAD51B, MRPL3, ZRSR2, TMEM182, CLHC1, CCNB1, MYL12B, CCK, PM20D2, DECR1, RPS6KA2, CHD2, CNGB1, SLC67A2, CLMN, ADAMTS16, MAP10, B3GAT2, KDM7A, LYST, SCUBE3, KIF22, MSMO1, RFTN1, IKZF5, ZNF180, TNFSF9, BSCL2, SLC31A1, PIWIL4, SHLD1, DYNC2H1, PLS3, RBM34, HOMEZ, CELF1, GSDME, TAP2, SLC35G1, SMC1A, ARHGDIG, EBP, TBC1D2, RABL3, ZNF827, SLC30A7, RFXAP, RYR3, SMAD9, P2RY14, TRAPPC2L, MRPS24, IL10RB, MYADML2, GAN, BEX1, GNAI3, INTU, DFFB, RERG, ZNF275, ARPC1A, IDH3B, ANTXR2, EIF2B4, MDH2, TMEM266, CYP51A1, ASB8, IFT57, UQCR10, ABCC9, OAT, NECAP1, CDH7, CAVIN2, COX7B, CEP152, NELFCD, PRCP, ZNF718, TMEM141, SNRPN, RAI2, NPM3, TUFT1, RAB33A, IGFBP3, TPGS2, CIAPIN1, PLD6, NOS2, BCL2L11, CRTAC1, LHFPL5, KIF5B, STN1, KIF6, LATS2, VPS13C, C5, JRKL, AKAP5, SLC25A25, TYRP1, SNCG, EMILIN2, ZC3H12B, ZKSCAN1, SLC10A7, ZC3H7A, VDAC2, SRARP, FAN1, SOWAHB, STARD10, CDK5, UBL7, RHOBTB3, TCEANC2, HSPA8, GALNT14, PSMA5, SCAPER, KAT6A, BLOC1S1, GHR, MIER1, ZNF594, CFAP91, MTM1, CAMK1, PSMD7, LMO4, GMNN, KIAA2012, C9orf85, BCAR3, ARID1B, REST, CCDC171, PSMG3, PGAP1, LDLRAP1, NPM2, CBLB, ZNF334, HDAC4, PSMB7, C1QTNF6, PLOD1, PYGO1, PET100, SGMS2, ANXA6, GPRIN2, MDM2, OCLN, SLC7A5, WSB2, CECR2, FBXO30, ASTE1, VWC2, KLHL27, APOO, TUBB2A, CPS1, SS18, AP1G2, LPIN1, SNRNP25, ZNF789, MEA1, IDI1, STAT5B, NIN, IL1R1, ACSS3, NDRG4, KANK1, ZNF831, SNX19, LRRC58, TOMM40, EIF3F, AFF4, SMAD2, ACOT8, SELENOW, MGST3, NRP1, CRH, FGD4, NDN, ABCB1, METTL16, PLIN2, IL6ST, G3BP1, GLRX3, TMOD3, CNOT11, NRG3, ARMC6, ZNF70, NEDD9, EDEM1, NFIB, TAC1, MTLN, IGSF8, PSMB2, HSPB1, ZNF655, ZNF550, SPATS2, FBLL1, B9D1, RIMOC1, AGAP1, ZC3H11A, NAT14, TRIM52, FBXW7, PPP2R2B, ZC3H6, ACCS, CYP2U1, APBA2, CP, FKBPL, CNOT6L, VPS13B, TXNDC17, MED31, EZH1, TTC9C, BEX3, ERMP1, VWDE, RGS8, PRPS2, OXTR, IQGAP1, BFSP1, PODXL, DTNA, PNMA3, PBX1, SLC61A1, PHIP, FAR2, TET2, FCHO2, ASXL2, UCHL1, YIPF1, CNTN3, ZEB2, AASS, ETFBKMT, ARF5, TBCK, SUGT1, ADIPOR2, MAP2K4, NUP160, DNAH7, ARHGEF33, ASB13, SNAP23, HP1BP3, CARD8, MTMR3, HIP1, PRIM2, NEK3, AMMECR1, ATP6V1G2, CRHBP, BMPR1B, UBE4B, VPS11, STK32A, CRKL, LMAN1, ITSN1, DZIP1L, ATOH8, MPZL1, DCTN2, SPICE1, XPO4, DCT, SETD1B, UQCRQ, YEATS2, PRELID2, APBB1, ZNF445, TMEM38A, RFT1, MTMR1, SEMA7A, DUSP12, DRC3, CDC14B, DDI2, PATJ, SLC60A2, CEP104, KCNS3, ACTR3B, RBM12B, UQCRH, DNAH9, HMOX2, TARS2, GALNT16, DMD, NFE2L3, VCL, GPCPD1, ZNF197, ADCYAP1R1, PDE4DIP, DDX6, COX8A, PFKP, ECSIT, SP4, JRK, CAMKV, LASP1NB, ARHGAP28, NPRL2, TRIM7, ATXN1L, TMEM169, ROBO4, FLNB, MCEE, TBCB, LEPROT, ERAP1, MRPL2, TUT4, RAB21, ALKBH2, SERPINA3, SLC25A12, RAP1GDS1, ZNF511, BAZ1B, MAP4K5, NHS, TMEM44, CFL1, ZCCHC4, ZNF397, GLB1L2, CHMP7, FER, SH3RF3, SAT2, RORA, CCDC191, ZKSCAN8, MOB1B, BEND7, MRPS12, NXPH2, MRPL28, EBLN2, RPP25, RGS4, ATP6V1F, RAB11FIP1, HUS1, LDB2, TSHZ1, ALDH1L2, CCDC93, ZNF160, IKZF2, CENPC, EIF4EBP2, TBC1D15, F2R, LRP6, ZNF410, ENTPD3, ANP32E, FAM117B, ZNF490, MAMLD1, ANKRD31, BMP6, BCAS3, MRPL27, TAS2R20, KIF26B, ESYT3, ERI1, ITGA8, FAM131A, CTTNBP2NL, MDN1, APEH, AEBP2, ARMC9, RNF103, BTBD6, FLACC1, C15orf40, STMN2, CDKAL1, ZNF790, ZNF451, RBM25, EIF2B2, FNDC3B, CASP7, AHNAK, RRP8, SLC26A2, TIGD3, ZNF260, MDH1, PPP2R3A, ZNF813, LPCAT1, RBBP6, PEG10, CEP350, ADGRF5, CSGALNACT1, NANOS1, SMIM29, PRX, PPIH, EPS8, FLT1, FTSJ1, NIPSNAP1, ZHX3, TBC1D2B, SLC9A9, KCTD7, NNAT, PKP4, ZSCAN23, ATM, ERG, ATXN7, PROX1, CCDC71L, DCHS2, COX19, HEATR1, ATP2B4, PGR, GOLIM4, ZNF783, STK17B, CD55, TNKS2, BHLHE41, ATP5F1A, THAP6, EXOSC5, SLC25A3, DPY19L3, UBE2E3, ARMH1, ZBTB16, CFAP20, CNKSR3, PCP4, ZNF528, CFH, TBC1D20, PTGS2, SOX5, ENTPD1, ATP10A, PSMD8, PIGN, RND1, IL4R, ZMYM6, ASB7, SIX4, GPX4, UBC, CAST, BABAM1, SPATA6L, VSIG10, LCA5, NID2, CERKL, SDHB, BNIP2, BDNF, NOP10, ROCK1, TOR1AIP2, ERCC5, FDFT1, DHPS, C1QTNF4, SUCO, MATN2, IGDCC4, RBM6, CYP20A1, CYP2R1, TRIP11, KDM3A, ATG16L1, MLLT11, SLC25A5, ATP10D, PTPA, ADAMTS2, CHPT1, LARP4B, RNF25, HNRNPM, MTERF2, ADTRP, HMG20A, MBNL3, CCDC18, GSS, LIN7B, MYG1, SLF2, MPP1, PLEKHG1, PLPP1, ANKRD62, PNOC, PLPP5, PLA2G12A, PDE3B, GLT1D1, MYH9, SLC25A30, CITED1, OLFM1, PHF10, DHX33, GDF7, TNFRSF10B, EIF6, RBMS3, PAPOLA, DAP, BEND5, CHCHD2, PUM2, PI16, DNAH6, EFCAB13, CALD1, DSE, TFCP2, PIGF, BCLAF3, TMED5, NEK9, PAIP2B, HNRNPH1, TNFSF4, ANGEL2, NEMP1, DLEU7, CTPS2, TMEM97, GOLPH3L, LBR, ANAPC16, PLCD4, ARSJ, CCDC66, CUTA, SELENOH, SPPL3, TGFB2, LIFR, ENSA, NIF3L1, SF3B3, TYW5, TNFSF10, MAOA, SLC16A4, CDC73, PARD3, DIPK2B, ZNF619, PAK1, MRPL33, SNX17, MCMBP, LIMS1, SLC2A12, FMN2, NUDT6, NFYA, ITPKB, ITGB1BP1, ZNF37A, ZNF785, COPS3, BTN3A1, ELMOD1, CXXC5, PDPR, UBN1, CLCC1, ZBTB34, PRPF38A, FAM184B, ATAD2B, MBTD1, PAPSS2, ZNF431, PPIL3, RBM7, LONRF3, FGD5, POLA1, RNF41, MEGF11, QSER1, FKBP5, STK38, CNTRL, ARL8A, BAD, EPB41, ZFX, MRPL21, RPUSD2, PIERCE1, ZNF611, ZNF662, ARID2, SAE1, UTP20, KMT2C, NAGK, ALDH1L1, BTG1, KDM6A, GALNT10, USP40, ANXA4, THOC2, DST, TRPM6, MAPK9, RASA3, SYNM, CROCC, RAB31, CGREF1, HNRNPA1, HOGA1, MDFIC, FIBP, VPS54, NHLRC2, RASD2, TIMP3, APOC1, ZNF395, CPNE3, PTPRB, STON2, GAB2, NAA15, CEP250, KPNA2, PKN2, PHB2, ZCCHC14, ADAMTS8, SYS1, UBR2, MRPL54, TUBA1B, PHF11, ABHD16A, MCRS1, GSPT1, SOX6, MLEC, COX7A1, TIMM17B, DKK2, B4GALT4, ATP6V1E1, ADCY2, ZBTB10, PNISR, TCF12, ERCC4, KIAA0586, ESYT2, ZNF106, PPP1R12B, ITPA, RPIA, EIF3A, PTPN21, ZBED4, CNOT6, SCN1B, RPS19BP1, MRPL58, PCP4L1, YTHDC1, GDAP1L1, CHD1, ACIN1, JMY, SVBP, DYNLT1, HPCA, PIP4P1, FLAD1, ZMAT4, ABHD14A, ZNF17, NTHL1, AHCTF1, ZNF254, EBF1, MTERF1, NREP, GABARAPL1, ACAT2, LRRC10B, TMLHE, RNASE1, MRPS7, CYP7B1, APAF1, IKBKB, MED13L, FBXO9, CRISPLD2, CLK3, LNX1, NTN4, KIF27, TTF2, PHKG2, TRIM4, CCNJ, NDRG1, PAG1, NDUFB7, DHRS7B, GRB10, SRI, AUNIP, YJEFN3, MKLN1, GARIN5A, KHNYN, ZFAND2A, NEBL, ATRNL1, KIAA1614, UBE2D2, NEUROD6, PLEKHF2, GAD1, CMTM3, MLLT10, ZNF782, PSMB5, PRPF3, PTCHD1, TRAF6, MON1B, TFPI, NT5C2, PDZRN3, ACYP2, NUP43, SESN3, FOXN3, BKGD, GARRE1, PRDX5, NAMPT, HYPK, OPN3, ZNF677, NSG2, NDUFA12, DCLRE1C, TP53INP1, CLEC2D, CCDC158, RRP36, IFNAR1, CYP46A1, SLC16A1, COX6A1, ZNF471, VASH2, C18orf54, NAA16, SLC66A3, AFDN, KCNK1, INSM2, CA10, RBMS1, SLC25A17, WDR18, ABCA1, MBP, LRRC32, AKR1B1, FLYWCH2, C10orf90, FAM216A, CFLAR, PRKAB2, GBA2, MPV17L2, PRSS53, FAP, INO80D, CMC2, EMSY, RELL2, SWAP70, SERTAD4, ZNHIT6, PDCD2L, ZNF81, SRGAP1, BBX, ZNF221, MNS1, GNL2, RESF1, ACO1, MYT1, MYH15, MAB21L3, SLC14A1, HINFP, ZNF518A, PCTP, STPG1, KLF6, EIF2AK2, PYROXD2, ARMH4, PRICKLE4, LRRC1, NEUROD1, COQ10A, IFT56, RASL11B, SLC25A15, HSPB8, SMPX, MBTPS1, MRPL48, DDX25, HIPK1, MAD2L1BP, LEMD2, CEP78, FN1, METAP1D, POP7, ANKAR, USP3, ALDH7A1, TRA2A, NDUFAF3, USF1, POLQ, PUM1, CCDC136, SNAPC5, SYNE2, MTUS2, MYH7, SESN2, PNN, SPATA2L, NEDD1, PGAM1, SCG2, DENND11, ITPRID2, NUFIP2, LBH, MORC4, YTHDF1, ZSCAN16, SNAP47, CSKMT, P3H2, RNF112, CORT, BTBD9, NOL8, TMEM183A, NBEAL1, ARHGAP29, PIP5K1A, ZFAND4, SH3D19, GRIK1, DOCK7, SNU13, MYO1E, ITGA2, TAF8, PRKAR2A, TRIM68, DGKG, HAGHL, METTL13, SUGCT, FZD4, CCDC170, ANGPT2, RRAS2, PRKRA, XPNPEP1, HCCS, ALDH1A2, PELI2, RBM41, HSPBP1, FARP1, MPHOSPH8, ZFP64, SCG5, PRKCZ, LSM4, ANKRD12, BEX2, DNAAF10, YARS2, THAP11, CFAP119, DALRD3, STXBP4, NCBP3, NDRG3, POLH, C3orf70, PBXIP1, RANBP1, ZNF331, PCGF1, CRYZL1, TOR1B, MYL6B, AMER1, NELL1, PDCD4, DIDO1, HYCC1, KLHL13, RBM26, OGA, GMPR, MSL3, MMP16, TOB2, PMS2, ALAD, LPP, ANKRD36, RPRD1B, MOAP1, ELK3, ALDH5A1, CD109, COX5A, AMMECR1L, ECM2, RIT1, PAPPA, BOLA1, PDK4, RPL26L1, ATP6V0E2, ATOSA, GPR107, DAB1, ANXA5, ELAVL1, CRIM1, SLC35D1, CCDC174, UBN2, SPAG7, DYNLT2B, RC3H1, PFDN1, TANC1, MCL1, CDIN1, MAOB, MTR, TMEM165, KSR1, EIF2B3, TMEM43, SCARB1, FBXW4, ACADL, MAPK14, PLCE1, TRMT10B, NDUFB10, AK6, MAGEF1, FABP3, GID4, RDH12, PCBP3, ATAD5, CCDC90B, ZNF621, SNX1, AMOT, ZNF493, BLCAP, FGF17, GAREM1, PCDHA4, ANXA11, PRKCH, MICOS13, SOWAHC, LPIN3, CD302, IL18BP, SP110, FBLN7, CDK13, ZNF345, DPYD, GTF3A, YIPF6, MCMDC2, MAN2A1, OLFM3, ARL4D, KIAA1328, CACNA1F, SETDB2, MOB3C, HMGXB4, NDUFS8, HYAL1, SMG6, NPHP3, RNF144A, CLDN12, OXA1L, P4HA1, SOS1, BPTF, AP2S1, CNOT4, GFAP, NCOA3, ANP32A, PEAK1, ICE2, UBL4A, TAGLN3, HBP1, PPFIA1, TCF20, TMEM255A, TTC9B, ALG9, TRERF1, CAPN2, VIP, LAMA3, F11R, YDJC, FAM228B, MINDY2, ENAH, PWWP3B, TIMP4, COL4A1, RELN, POC1B, CCPG1, KAT5, RHEBL1, TUBA1A, PSMB4, HSPBAP1, PHACTR4, FZD7, TDRD6, KIF13A, PAK2, ABHD6, PDPN, BTBD7, EFCAB14, LIMK2, RBM43, EBNA1BP2, MCHR2, ELF1, TNIP1, TMT1A, AP3M1, NFATC3, CPEB4, ARHGAP6, KDM5A, FAM120C, SLC24A4, COL4A4, HHIPL1, TWF2, MPPED1, ZC3H13, MCTS1, CERS5, GEMIN4, CFAP90, ZBTB40, CNTNAP3, INTS2, DENND6A, ZMYND12, DHX30, KLHDC3, FKBP14, SERPINB6, FAM13C, MTUS1, ZNF343, BAZ2B, PLEKHH2, ZDHHC7, NOM1, KCNIP3, SLFN11, CARD6, POLE, AIDA, TRANK1, FASTKD4, EEF2K, PPFIBP1, SRSF6, TRAM2, HIBCH, ZNF548, CRYM, RNF217, GREB1L, LRPAP1, CATSPERT, MRPL14, RBL2, VWF, HCFC1R1, ANKH, CEP290, TMEM170A, OTULIN, NDUFS3, NR3C2, TNXB, PDCD7, LPCAT3, CDK5RAP2, COXFA4, PPIA, BACE1, MED17, ZNF507, NEU1, PRPF38B, COL6A6, FNDC5, ANAPC13, ACSM5, ZNF253, COX6B1, SVIL, NISCH, PPP5C, SORBS1, MALSU1, ACSL5, DONSON, POLR2H, PDE5A, HINT1, PLOD2, IGFBP5, PPP1R1C, TJP1, FBXO32, IGFBP6, PUS7L, AKNA, NMNAT3, SHROOM4, DZIP1, ZMYM5, WRAP53, TBL1X, VDAC1, ATP5MC1, TLCD4, CSNK1G1, MICU1, RPGR, ZMAT1, GAPDH, GTF2H1, TCTN3, MCM9, CLEC11A, TUG1, SETD7, DNAJC27, NPY2R, HELLS, DYNC1LI1, VWA5A, PIGM, NEO1, COPS7A, ZNF665, ITGA1, CTBS, FSCN1, LMAN2L, SAMD4A, FKBP1B, RRBP1, CXorf38, TENT4A, B4GALNT3, WDR19, NPTX2, PEMT, TEX9, SPECC1L, ITIH2, CLTA, BBS7, NECAB3, NCOA1, RNF169, ARG2, NCOR1, NKAPL, MR1, MAP3K2, NDUFS2, LCMT2, DIRAS2, SLC30A1, DOCK9, CDK12, TPI1, PRKD3, SLC9B2, NUP205, C4orf36, ZNF486, WNT2, MAP7D3, MAP4K4, IFNAR2, SIAH3, COX15, MRPS11, ZNF134, SQLE, CFAP44, TRAF3IP2, STYK1, PHTF2, STX17, TGFB3, WIPF1, LARP6, RPP40, NKTR, PSPH, PAXBP1, MAP3K20, ZNF638, ZNF273, RFX7, ZNF736, DUSP2, ACOT7, TRO, VCF1, SNX18, STOM, ANAPC15, USP47, PRKCSH, CBFB, POLR2C, SMCHD1, HMGN2, NIPBL, NSD1, RECK, FNDC3A, ZNF706, PRMT1, PEX11B, WHAMM, BLOC1S5, AK4, CD2AP, TRAF3IP3, CEP95, BCCIP, CHST3, FDX2, TMEM100, GAB1, KBTBD4, REPS1, UQCRFS1, OR2L13, PTBP3, ZNF577, SMOC1, WDR33, PRKX, PCDH15, PRSS3, ZC3HAV1, TIMM8B, GALM, CCDC82, GEMIN5, INSIG1, GFRA1, APBB3, FCHSD2, RGS6, NFIA, PKD2, MTAP, CFI, ACAD10, TESC, ZC3H12C, MCF2L2, CNTLN, PGM3
Column: 41467_2019_11335_MOESM13_ESM.xlsx-Sheet1-Genes
Caption: criterion (BIC) for each gene individually45. Supplementary Data 10 (day DE) and Supplementary Data **11**  Supplementary Data 11

Paper: PMC6689017 (part 2 of 2)
